Paper: PMC5770378
Gene lists read by software from the paper's tables and supplementary files (Rummagene). Names were converted to human gene symbols, whatever the organism studied; row order is not kept.

Column: 41598_2018_Article_19198.nxml--Official_name
Caption: Fifty-two select genes (Table **2**)  Fifty-two candidate genes and the LOD score of each in the pedigreeAPPPSEN1PSEN2MAPTC9ORF72TARDBPFUSVCPGRNCHMP2BDNAJB6ERI3CSF1RSNCAPARK2UCHL1LRRK2PINK1PARK7ATP13A2GIGYF2HTRA2PLA2G6FBXO7NUCKS1VPS35EIF4G1DCTN1POLGPOLG2C10orf2SLC25A4STX6EIF2AK3MOBPGBANPC1CYP27A1TNPO1UBQLN1UBQLN2SQSTM1ATXN1ATXN2ATXN3ATN1TBPGFAPRGPD5RANDNAJC6NOP56
Genes (50): APP, ATN1, ATP13A2, ATXN1, ATXN2, ATXN3, CHMP2B, CSF1R, CYP27A1, DCTN1, DNAJB6, DNAJC6, EIF2AK3, EIF4G1, ERI3, FBXO7, FUS, GBA1, GFAP, GIGYF2, GRN, HTRA2, LRRK2, MAPT, MOBP, NOP56, NPC1, NUCKS1, PARK7, PINK1, PLA2G6, POLG, POLG2, PRKN, PSEN1, PSEN2, RAN, RGPD5, SLC25A4, SNCA, SQSTM1, STX6, TARDBP, TBP, TNPO1, UBQLN1, UBQLN2, UCHL1, VCP, VPS35
